Paper: PMC7167649
Gene lists read by software from the paper's tables and supplementary files (Rummagene). Names were converted to human gene symbols, whatever the organism studied; row order is not kept.

Column: PMIC-14-1403.nxml--Gene_name_of_commonly_expressed_proteins
Genes (10): TBL1XR1, PSMB2, RACK1, UQCRFS1, ARPC5, ECI1, THBS1, NDUFV2, EIF5A, COL2A1

Column: PMIC-14-1403.nxml--AIV_H9
Genes (20): LGALS1, TTR, COPE, ENO3, ERP29, ANXA1, ARPC5, PRDX4, CKB, COL2A1, PPIA, RPSA, TPI1, ENO1, HAPLN1, ANXA2, EPYC, LMNA, SOD1, HSPB1

Column: PMIC-14-1403.nxml--H5N1
Genes (19): LDHA, CTHRC1, TPI1, PRDX1, NME1, MYOZ1, PRDX6, TAGLN, HEBP1, GAPDH, NUMA1, APOBEC1, PGAM1, HADH, PRDX3, EIF5A, EIF5A2, PSMA6, SRL

Column: PMIC-14-1403.nxml--IBV_ck_CH_LDL_97I
Genes (5): RPSA, PRDX4, HSPB1, PPIA, LGALS1

Column: PMIC-14-1403.nxml--IBV_H120
Genes (18): LDHA, ANXA1, LMNA, ENO3, ADA, ACTA2, PRDX3, ERP29, PRDX1, LGALS1, HSPB1, ARPC5, TBL1XR1, GAPDH, EIF5A2, ENO1, ALDOC, PHB1

Column: PMIC-14-1403.nxml--IBV_Beaudette
Genes (18): CKB, PGAM1, S100A11, OGN, THBS1, PRDX4, NDUFB10, APOBEC1, PRDX6, PPIC, NUMA1, C4A, TPI1, NDUFV2, ANXA8, HADH, TTR, PPIA

Column: PMIC-14-1403.nxml--IBV_Beaudette_1
Genes (15): EIF5A, ACTA2, PRDX1, UQCRFS1, THBS1, ARPC5, HAPLN1, ENO3, ENO1, HSPB1, ANXA2, TBL1XR1, ANXA1, ADA, LMNA

Column: PMIC-14-1403.nxml--IBV_H120_1
Genes (14): NDUFB10, NUMA1, NME1, EPYC, NDUFV2, ECI1, CKB, PPIC, TPI1, HEBP1, MYOZ1, PGAM1, PSMB2, TTR

Column: PMIC-14-1403.nxml--IBV_ck_CH_LDL_97I_P
Genes (15): LDHA, PRDX1, ANXA1, ANXA2, LGALS1, PRDX3, EIF5A2, LMNA, GAPDH, PHB1, ERP29, TBL1XR1, EIF5A, ARPC5, ACTA2
